Paper: PMC10767906
Gene lists read by software from the paper's tables and supplementary files (Rummagene). Names were converted to human gene symbols, whatever the organism studied; row order is not kept.

Column: gkad920.nxml--5_-gene
Caption: involved in these curated fusion genes, Drug-target interactions (DTIs) were extracted from DrugBank (January **2**)  Manual curation of fusion genes and their inhibitorsALKERGROS1SYKETV6PCM1BRAFRETFGFR2MLLT3KMT2ANFIBEWSR1RARAABL1FOXO1JAK2RUNX1T1PBX1
Genes (24): AFF1, BCR, BICD2, BRD9, BTBD18, CCDC6, CD74, CLTC, COL1A1, CREBBP, DAB2IP, EML1, EML4, EPS15, ERC1, ESRP1, ETV6, EWSR1, GAS7, HACL1, HMGA2, JAK2, KIF5B, KLK2

Column: gkad920.nxml--3_-gene
Genes (19): ABL1, ABL2, ALK, ATF1, CCNB1IP1, ETV1, FLI1, JAK2, KMT2A, NFIB, NRG1, NUTM1, PAX5, PDGFB, RAF1, RET, SP3, TFE3, TFEB

Column: gkad920.nxml--KMT2A
Genes (21): KMT2A, KTN1, MEF2D, MLLT3, MYB, NPM1, NUP107, NUP214, PCM1, PICALM, PPARG, PRCC, PRKAR1A, RET, SEC31A, SFPQ, SLC26A6, SS18, TFE3, TRIM24, TRIM33

Column: gkad920.nxml--AFF4
Genes (25): ABL1, ALK, ARHGAP26, ASPSCR1, DAZAP1, EPS15, GOLGA5, GPHN, JAK2, KMT2A, LGR5, MLLT1, MLLT10, MLLT3, MYO1F, NCOA4, NFIB, PAX8, PRKAR2A, PRRC1, RARA, RET, SSX4, TFE3, TRIM33

Column: gkad920.nxml--Fusion_genes
Genes (16): BCR, CBFB, CCDC6, CCND1, CD74, COL1A1, CRTC1, DCTN1, EML4, ETV6, EWSR1, EZR, FAM131B, FGFR1, FGFR3, FIP1L1

Column: gkad920.nxml--Inhibitors
Genes (18): ABL1, ALK, BRAF, FLI1, IGH, JAK2, MAML2, MYH11, NFATC2, NRG1, NTRK3, PDGFB, PDGFRA, PDGFRB, RET, ROS1, TACC1, TACC3

Column: gkad920.nxml--Inhibitors_1
Genes (28): FN1, FUS, GOPC, HIP1, ITK, JAK2, KIAA1549, KIF5B, KLK2, KMT2A, MLLT3, MYB, NFATC2, NPM1, NTRK3, NUP214, PAX3, PCM1, PML, RANBP2, RUNX1, SEC31A, SND1, SQSTM1, STRN, TCF3, TMPRSS2, TPM4

Column: gkad920.nxml--Fusion_genes_2
Genes (19): ABL1, ALK, BRAF, ERG, ETV6, EWSR1, FGFR2, FOXO1, JAK2, KMT2A, MLLT3, NFIB, PBX1, PCM1, RARA, RET, ROS1, RUNX1T1, SYK
